Gene lists read by software from the paper's tables and supplementary files (Rummagene). Names were converted to human gene symbols, whatever the organism studied; row order is not kept.

Genes (61): ACSS1, ACSS2, ACYP1, ACYP2, ADH1A, ADH1B, ADH1C, ADH4, ADH5, ADH6, ADH7, ADHFE1, AKR1A1, ALDH1A3, ALDH1B1, ALDH2, ALDH3A1, ALDH3A2, ALDH7A1, ALDH9A1, ALDOA, ALDOB, ALDOC, DLAT, DLD, ENO1, ENO2, ENO3, FBP1, FBP2, G6PC1, GAPDH, GAPDHS, GCK, GPI, HK1, HK2, HK3, LDHA, LDHB, LDHC, LDHD, PDHA1, PDHA2, PDHB, PDK1, PDK2, PDK3, PDK4, PFKFB3, PFKL, PFKM, PFKP, PGAM1, PGAM2, PGAM5, PGK1, PGK2, PKLR, PKM, TPI1
Column: gkp066_nar-02066-x-2008-File008.xls-SPTable11-Gne_Symbol
Caption: [Supplementary Data]

Paper: PMC2673422
